Source: Rummagene, which extracts columns of genes from supplementary tables. Genes are given as human symbols even where the study used another organism, and not in the table's order.

Genes (14): PLA2G6, DCAF17, CRAT, REPS1, SCP2, PANK2, ATP13A2, FA2H, CP, WDR45, COASY, AP4M1, FTL, C19orf12
Column: 41380_2023_Article_2399.nxml-Table_1-Gene

Paper: PMC11176077
